Source: Rummagene, which extracts columns of genes from supplementary tables. Genes are given as human symbols even where the study used another organism, and not in the table's order.

Genes (7): GAPDH INS PAX6 PDX1 PPY SOX9 SST
Column: v1.xml-TABLE_1-Gene_symbol

Paper: PMC13755650
